Paper: PMC12461268
Source: Rummagene, which extracts columns of genes from supplementary tables. Genes are given as human symbols even where the study used another organism, and not in the table's order.

Column: bb-2025-12053.nxml-Table_S1-Gene
Genes (8): CXCL1, RTL8C, GAPDH, ITLN1, CDC25C, FABP4, MUC12, ERI1
